Gene lists read by software from the paper's tables and supplementary files (Rummagene). Names were converted to human gene symbols, whatever the organism studied; row order is not kept.

Genes (8): CLCN5 DMD GNPTAB NPHS2 PKD1 PMP22 SCNN1B STS
Column: 41598_2018_Article_30151.nxml--Gene
Caption: real clinical patients, we evaluated the accuracy and stability of targeted NGS as reported before**1**  Nine probands with known mutationsCLCN5STSGNPTABPMP22PKD1DMDNPHS2SCNN1B

Paper: PMC6076228
